Paper: PMC6185107
Gene lists read by software from the paper's tables and supplementary files (Rummagene). Names were converted to human gene symbols, whatever the organism studied; row order is not kept.

Column: elife-39054-supp7.xlsx-5_UTR_Structure_RibosomeBound-Gene
Caption: we find transcript information for 302 secondary structures predicted in 5’ UTRs (Table 2, **Supplementary file 7**)  Extended RNA secondary structures data used in Figure 7.Content: Worksheet 1: Description: Notes on columns in other worksheets; Worksheet 2: 5’UTR_Structure_RibosomeBound: Includes values for mid point position of predicted structure and Base mean (mean normalized count values) of ribosome footprints; Worksheet 3: 3’UTR_Structure_ProteinBound: Includes values for mid point position of predicted structure and Base mean (mean normalized count values) of protein footprints on RNA
Genes (604): A1CF, ABI2, ACIN1, ACO2, ADGRA1, ADGRL1, ADRA2A, AGBL5, AKAP6, AKT3, ALAS1, AMMECR1, AMOTL2, ANGEL1, ANKRD17, ANKRD35, APTX, ARHGAP25, ARHGAP30, ARID5B, ARIH2, ARMCX3, ARPC1A, ARPC1B, ARRDC3, ASB2, ASCL1, ASXL3, ATF4, ATF7IP, ATG16L1, ATG9B, ATOH8, ATXN1, AZIN1, BACH1, BANP, BAZ1A, BAZ2A, BCAS3, BCL11A, BCL2L1, BCL6, BCL6B, BCL9, BCL9L, BCOR, BHLHE41, BICRA, BIN3, BMP2, BMP5, BMPER, BNC1, BOLA2, BRSK1, BTBD1, C1QL3, C6orf132, CACNA2D1, CALD1, CAND1, CBFA2T2, CBFA2T3, CBX5, CC2D2B, CCNI, CCR2, CDC14A, CDCP2, CDH11, CDH13, CDH8, CDK19, CEBPE, CELF3, CELF4, CEP250, CHD2, CHD4, CHD6, CHD8, CIBAR1, CKAP5, CLASP2, CLCF1, CLCN6, CLK2, CNOT1, CNOT2, CNOT3, CNOT4, CNOT6, CNTN1, COIL, COL1A1, COL1A2, COL24A1, COL3A1, COPZ1, CORO1C, CPEB1, CREB1, CREB5, CREBBP, CSDE1, CSF3R, CSMD2, CSMD3, CSNK1A1, CTDSP1, CTNNA1, CTNND1, CTNND2, CUL5, CXXC5, CYP19A1, CYRIB, CYTH2, DCAF4L2, DDX6, DENND1B, DENND1C, DENR, DGCR8, DHH, DLG1, DLG2, DLG3, DLX1, DOCK1, DPP6, DPYSL2, DRD2, DYRK1B, DZIP1, EIF3I, EIF4B, EIF4G1, EIF5, ELAPOR1, ELAVL4, ELF2, ELK1, ELK3, ELMO1, EMSY, EMX2, ENAH, ENC1, ENDOU, ENY2, EPAS1, EPB41L2, EPC1, EPHA3, EPHB4, ESRRG, ETF1, EVX2, FAM193A, FAM53B, FAM53C, FAM78A, FAP, FBLN5, FBN1, FBXL14, FBXL2, FBXW11, FBXW2, FBXW7, FEZF2, FGF11, FGF7, FGR, FHL1, FIGN, FJX1, FOSB, FOXN3, FOXP2, FOXP3, FST, FTH1, FTL, GABRR1, GALNT1, GATAD2A, GFI1B, GGNBP2, GJC1, GNG2, GPBP1L1, GPM6A, GPR3, GPR75, GPR85, GRAMD4, GREB1L, GRHL1, GRHL2, GRIK2, GRIK4, GRINA, GRIP1, GRM7, GSK3B, GTF2IRD1, GUCY1A1, H1-0, HDX, HEPACAM, HGF, HIPK2, HIVEP3, HK1, HLX, HMGB1, HNF1B, HNRNPA2B1, HNRNPA3, HNRNPC, HOXA2, HOXA3, HOXB3, HOXB7, HOXC11, HOXC4, HOXC5, HOXC6, HOXC9, HOXD10, HOXD4, HP1BP3, HR, HS3ST5, HSP90AA1, HTR2C, IBTK, IGF2, IGF2BP1, IGIP, IGSF1, IKZF4, IL16, IMMP2L, ING4, INO80, INTS6, IRF2BP1, IRF2BPL, IRX3, ITGA5, ITGB8, JADE1, JADE2, JMJD1C, JPT1, KATNB1, KCNH2, KCNIP2, KCNJ2, KCNN2, KCTD1, KCTD15, KCTD16, KDELR2, KDM3B, KDM4C, KDM6A, KEAP1, KLB, KLF6, KLF7, KLF9, KLHDC8A, KLHL13, KLHL3, KPNA4, LAMA3, LAMB2, LARS2, LCORL, LHX6, LIG1, LMO1, LPGAT1, LRP1B, LRRN3, LRRTM3, LYL1, MAB21L2, MACF1, MACROD1, MADD, MAFB, MAFK, MAGI2, MALT1, MAP2K5, MAP3K5, MAPK6, MARK2, MBD2, MBNL1, MDK, MECOM, MEIS1, MIER1, MINPP1, MORC4, MORF4L2, MRPL22, MRTFA, MSRA, MTHFD2L, MYCBP, MYO1C, MYSM1, NAIF1, NALF1, NAP1L1, NCOA2, NDP, NDUFC1, NECTIN4, NEUROD1, NF1, NFE2L1, NFE2L2, NFIA, NFKBIA, NFYA, NKAPD1, NKX2-1, NOL4, NOS1, NPM1, NR1D1, NR4A1, NR4A3, NR6A1, NREP, NRG2, NRSN1, NRXN1, NSRP1, NUP93, ODF1, ODF2, OSBP, OTP, OTX1, P2RY1, PABPC1, PABPC4, PAIP2, PAK6, PAQR3, PAQR6, PARVA, PAX6, PBX3, PCDH12, PDCD4, PDE7B, PDGFB, PDGFRA, PEG10, PEX2, PHC1, PHC2, PHF12, PHF21A, PHOX2B, PITPNM2, PKNOX1, PKNOX2, PLAG1, PLAGL2, PLEKHA3, PLEKHG3, PNRC2, POGZ, POLDIP2, POLR1G, POLR2A, PON2, POU3F4, PPFIA2, PPIG, PPP2R5B, PPP2R5C, PPTC7, PRDM13, PRDM2, PRRC2A, PRRC2B, PRRC2C, PSMC2, PTGS1, PTP4A2, PTPA, R3HDM1, RAB30, RAB39B, RAB8A, RABGAP1, RACK1, RAF1, RAP1B, RAPGEF2, RAPGEF6, RB1CC1, RBM14, RC3H1, RC3H2, RERE, REV3L, RFX3, RFX7, RGMB, RICTOR, RIMS2, RINL, RMND5A, RNF11, RNF167, RNF220, RORB, RPL12, RPL27A, RPL32, RPLP0, RPLP1, RRAGD, RREB1, RSPO2, RTKN, RUNX1, RUNX1T1, RUNX2, S100A8, SALL3, SAMD4B, SART1, SATB1, SCAMP1, SCML4, SDHC, SEMA4D, SGCD, SGCE, SGCZ, SLA2, SLC10A6, SLC25A14, SLC25A37, SLC25A44, SLC2A14, SLC30A7, SLC35C1, SLC39A10, SLC40A1, SLC6A5, SMAD2, SMAD3, SMAD4, SMARCE1, SNRPB, SOX10, SOX2, SP3, SP4, SPACDR, SPAG7, SPIN1, SPIRE1, SPOCK3, SRBD1, SRP54, SRPK2, SRSF11, SRSF7, ST3GAL4, STAG2, STMN2, STX16, STYK1, SUPT16H, SUPT3H, SUV39H1, SVOP, SYNC, SYNCRIP, SYNDIG1, SYNE2, SYT11, SYT14, SYT17, TAB2, TACC1, TAFA1, TAOK2, TAOK3, TBCD, TBL1XR1, TBR1, TCEAL8, TCF4, TEAD2, TEK, TEX10, TFAP2D, TG, TGFB1, TGFB2, THRA, TJP1, TLCD4, TMCC1, TMEM154, TMEM161B, TMEM167A, TMEM39B, TMEM8B, TNFSF12-TNFSF13, TNFSF8, TNPO3, TNRC6A, TNRC6B, TNRC6C, TOX, TP53, TP53I11, TRIP12, TRIP6, TRPM7, TRPS1, TSC22D3, TSGA10, TSHZ2, TSLIG3A, TSSK3, TSSK6, TTN, TUBA1A, TUBA1C, TXNRD2, UBE2D3, UBE2H, UBE2Q1, UBE2S, USP27X, USP7, USP9X, VAPA, VCP, VCPIP1, VEGFA, VEZT, VGLL4, VIL1, WASF3, WASHC5, WDTC1, WNT2, XPO1, YPEL1, YPEL2, YPEL4, ZBTB1, ZBTB22, ZBTB40, ZBTB48, ZC3H10, ZC3H11A, ZC3H18, ZC3H7B, ZDHHC5, ZEB2, ZER1, ZFC3H1, ZFP36L1, ZFP64, ZFY, ZIC1, ZMAT3, ZMYND8, ZNF143, ZNF146, ZNF365, ZNF366, ZNF385D, ZNF410, ZNF462, ZNF521, ZNF532, ZNF646, ZNF804A, ZSCAN20, ZSWIM5, ZYX
